Gene lists read by software from the paper's tables and supplementary files (Rummagene). Names were converted to human gene symbols, whatever the organism studied; row order is not kept.

Genes (6): NEK7, POLR2H, BNIP3, TLR4, S100A12, FTO
Column: 41598_2025_97727_MOESM1_ESM.pdf-2-Antibody_Target; 41598_2025_97727_MOESM1_ESM.pdf-3-Gene

Paper: PMC12043920
